Paper: PMC6219741
Source: Rummagene, which extracts columns of genes from supplementary tables. Genes are given as human symbols even where the study used another organism, and not in the table's order.

Column: JEM_20180439_TableS5.xlsx-Table_S5-Unnamed_2
Caption: Table S5 (Excel file)
Genes (9): ATF4, DDIT3, EIF2AK3, KDM4A, KDM4B, KDM4C, KDM6A, KDM6B, PTEN

Column: JEM_20180439_TableS4.xlsx-Table_S4-Table_S4_Primers_for_quantitative_PCR_and_ChIP-PCR_used_in_this_study
Caption: Table S4 (Excel file)
Genes (9): ATF3, ATF4, BCL2L11, DDIT3, EIF2AK3, KDM4A, KDM4B, KDM4C, TRIB3

Column: JEM_20180439_TableS2.xlsx-Table_S2-Table_S2_The_most_changed_ATF4_targets_under_Methylstat_treatment_in_HCC70_and_MDA-MB468
Caption: Table S2 (Excel file)
Genes (19): ASNS, ATF3, CCL2, CHAC1, DDIT3, GDF15, HERPUD1, MT2A, NDRG1, NUPR1, PCK2, PHGDH, PMAIP1, PSAT1, SLC3A2, SLC7A5, STC2, TRIB3, WFS1

Column: JEM_20180439_TableS1.xlsx-Table_S1-Unnamed_1
Caption: Table S1 (Excel file)
Genes (66): ADM2, AKR1B10, ALDH1L2, ASNS, ATF3, ATF6, AUNIP, CASP9, CCL20, CCNA1, CLDN3, CXCL5, CYP4F3, DDIT3, DNAJC3, DNASE2, EIF2AK3, ELK4, FAM43A, FZD9, GCLC, GDF15, GOLGA5, GPT2, HERC5, HERPUD1, HEY2, HROB, IFI44, INPP5J, ISG20, JMJD4, KRT16, LURAP1L, MAP2, MED29, NDRG1, NIBAN1, NUPR1, PABPC1, PANX2, PCK2, PDSS2, PGBD5, PHGDH, PLSCR4, PMAIP1, PRR15L, PSAT1, RCAN1, S100A7, S100A8, S100A9, S100P, SENP5, SIDT2, SLC3A2, SLC7A5, SMAD3, SRXN1, TGFB2, TRIB3, TRPV6, TSC22D3, XBP1, ZSCAN31

Column: JEM_20180439_TableS1.xlsx-Table_S1-Unnamed_6
Caption: Table S1 (Excel file)
Genes (68): APBB3, ARL5B, B4GALT5, BIRC2, CBLB, CHAC1, CHMP6, CLDN23, CPAP, CSE1L, CYP4F11, DISP1, DNAL4, ENTPD7, ERLEC1, FXYD3, GCC1, GFPT1, GOLGB1, HBP1, HES6, HILPDA, INTS15, JMY, KCNK6, KLF2, KLHL28, KRT10, METRNL, MFSD6, NAT9, NFXL1, NIBAN1, PHF21A, PIGQ, PPIL3, PREB, RHBDD1, RNF113A, RNF144A, RNF19A, RPS15, RPS6KA4, RUNX3, SDCBP2, SERP1, SHROOM3, SLC2A8, SMIM14, SMS, SPHK2, STC2, STRADB, STX5, TBL2, TINCR, TMEM125, TMEM154, TOM1L2, UGT1A6, WFS1, WWP2, YIF1A, ZFP90, ZNF263, ZNF419, ZNF622, ZNF841

Column: JEM_20180439_TableS1.xlsx-Table_S1-Unnamed_12
Caption: Table S1 (Excel file)
Genes (54): AGFG1, AGRN, AK2, ANXA8, ANXA8L1, ATAD2, BMP4, C1QTNF1, CASP14, CAV2, CCL2, CLDN8, CPA4, DHRS3, DKK1, ENC1, F3, FHOD3, FLNB, GAPDHS, GNG11, HACD1, ITGB1BP1, JAG2, LAMB1, MT1A, MT2A, NALCN, NEDD9, NREP, NT5DC2, NT5E, PDGFB, PDZK1IP1, PI3, PKP2, PLD1, PMEPA1, PTGER2, RAC1, RER1, RGS2, RPL36A, S100A2, SF3A1, SLC1A3, SLC29A1, SLCO2A1, SPTSSB, SULT2B1, TCF7, THBS1, TMEM158, TNS3

Column: JEM_20180439_TableS3.xlsx-Table_S3-Unnamed_1
Caption: Table S3 (Excel file)
Genes (37): ASNS, ATF3, ATF4, ATF5, BCAT1, CALR, DDIT3, DDIT4, DNAJB11, DNAJC3, EDEM1, EIF4EBP1, ERO1A, FKBP11, GADD45G, GLRX, HERPUD1, HSP90B1, HSPA5, HYOU1, NDRG1, P4HB, PDIA4, PHGDH, PPP1R15A, PRKDC, PSAT1, PSPH, SDF2L1, SEC61A1, SEL1L, SERP1, SLC3A2, SLC6A9, SLC7A5, WARS1, XPOT
